Paper: PMC6742226
Gene lists read by software from the paper's tables and supplementary files (Rummagene). Names were converted to human gene symbols, whatever the organism studied; row order is not kept.

Column: pbio.3000421.s019.xlsx-Figure_2B-cells_positive_for_surface_marker; pbio.3000421.s019.xlsx-S3C_Fig-Unnamed_1
Caption: ± SEM. *p ≤ 0.05. See also S1 Fig. Underlying data are available in **S1 Data**  Underlying data.(XLSX)  Click here for additional data file
Genes (8): NT5E, CD34, PECAM1, ITGB1, PTPRC, MCAM, KDR, CD44
